Paper: PMC5303240 (part 1 of 2)
Gene lists read by software from the paper's tables and supplementary files (Rummagene). Names were converted to human gene symbols, whatever the organism studied; row order is not kept.

Column: 12864_2017_3546_MOESM7_ESM.xlsx-SHEET1-Unnamed_5
Genes (11): ADAT1, AP2M1, CNOT8, COG4, DTX3, GGPS1, RBM5, RPN1, SAMD4B, TLCD2, ZDHHC18

Column: 12864_2017_3546_MOESM4_ESM.xlsx-diff_genes_array-Unnamed_17
Genes (2207): AAMDC, AAR2, AASDHPPT, ABCA1, ABCC1, ABHD18, ABI1, ABLIM1, ACADM, ACADSB, ACAP2, ACAT2, ACIN1, ACO1, ACOT13, ACOT4, ACOT6, ACOX2, ACP5, ACSF2, ACSL3, ACSL4, ACSL5, ACTA1, ACTA2, ACTB, ACTC1, ACTG1, ACTL6A, ACTR3, ACTR8, ADAM10, ADAM9, ADAMTS3, ADAMTS7, ADAMTSL3, ADD3, ADHFE1, ADIRF, ADISSP, ADM, ADNP, ADRM1, ADSL, AFF1, AFF2, AFF3, AFF4, AFTPH, AGA, AGGF1, AGO1, AGO2, AGPAT1, AGPAT5, AHCY, AHCYL1, AHCYL2, AIF1, AJUBA, AK5, AKAP11, AKAP12, AKAP13, AKAP5, AKAP7, AKAP8L, AKAP9, AKIRIN1, AKT1S1, AKTIP, ALCAM, ALDH1A2, ALG10, ALG13, ALPL, AMACR, AMD1, AMIGO2, ANAPC1, ANAPC11, ANAPC13, ANAPC16, ANK3, ANKH, ANKHD1, ANKRD10, ANKRD30BL, ANKRD9, ANP32E, ANXA1, ANXA4, AP1AR, AP1M1, AP1S1, AP2M1, AP3D1, AP3M1, APC, APCDD1, APH1A, APIP, APLN, APOA1, APOD, APOO, APPBP2, APPL1, AQP1, AQP4, ARAF, ARAP2, ARAP3, ARF6, ARFIP1, ARGLU1, ARHGAP1, ARHGAP29, ARHGAP31, ARHGAP42, ARHGAP5, ARHGDIB, ARHGEF25, ARHGEF3, ARHGEF7, ARID1B, ARID2, ARID3A, ARID4A, ARID4B, ARIH1, ARIH2, ARL13B, ARL5A, ARMC1, ARPC1B, ARPC2, ARPC3, ARRB2, ARSA, ARVCF, ASAH1, ASAP3, ASB6, ASH1L, ASIP, ASPN, ASXL1, ATAD1, ATAD3A, ATAT1, ATF2, ATF3, ATL2, ATM, ATOSA, ATOX1, ATP13A3, ATP2A2, ATP2B1, ATP2B4, ATP5F1C, ATP5F1E, ATP5IF1, ATP5ME, ATP5MG, ATP5MK, ATP5PD, ATP5PF, ATP5PO, ATP6AP2, ATP6V0A2, ATP6V1A, ATP6V1D, ATP8B1, ATPAF2, ATRX, ATXN2, ATXN7, ATXN7L1, AUH, AUNIP, AVPI1, B2M, B3GALNT1, B3GNT5, B3GNT9, B9D2, BABAM1, BAG1, BAIAP2L1, BANF1, BARX1, BAZ1B, BAZ2B, BBS10, BBS2, BBX, BCAP29, BCKDHA, BCKDK, BCL11A, BCL11B, BCL7C, BCLAF1, BECN1, BEND5, BEX1, BEX3, BGN, BIRC2, BLOC1S3, BLTP1, BLTP3B, BMP4, BMPR1A, BMPR2, BNC1, BNIP3L, BOC, BOLA1, BOLA3, BPTF, BRD2, BRD4, BRF2, BRI3, BRK1, BTAF1, BTBD7, BTBD9, BZW1, C12orf57, C1QB, C1QC, C1QTNF2, C1QTNF3, C1QTNF6, C1S, C1orf21, C1orf50, C2CD5, C3, C6orf62, CA2, CA3, CABLES2, CACNA1D, CACNB3, CADM1, CADM2, CADPS2, CALD1, CALU, CAMK2A, CAMKMT, CAMTA1, CAND1, CANX, CAPG, CAPN2, CAPN7, CAPRIN2, CAPZA1, CAPZA2, CARHSP1, CARM1, CASD1, CASP3, CASP4, CASP6, CASP8AP2, CATSPER2, CAV2, CAVIN2, CBFB, CBLL1, CBX3, CBX5, CCAR1, CCDC117, CCDC136, CCDC30, CCDC50, CCDC66, CCDC82, CCDC88A, CCL2, CCN1, CCN2, CCNA2, CCNC, CCND3, CCNE1, CCNG1, CCNL1, CCNL2, CCNT2, CCNY, CCPG1, CCS, CCT6A, CD109, CD151, CD164, CD200, CD24, CD2AP, CD47, CD53, CD81, CDC123, CDC27, CDC50A, CDC5L, CDCA7, CDH1, CDH2, CDH23, CDHR4, CDK19, CDK4, CDK6, CDK7, CDK8, CDKN1C, CEBPB, CEBPD, CELF2, CELSR1, CENPC, CENPF, CENPU, CENPW, CEP250, CEP295, CEP70, CEP85, CETN3, CFAP90, CFI, CGGBP1, CHCHD10, CHCHD2, CHD1, CHD2, CHD6, CHD9, CHL1, CHN2, CHORDC1, CHRD, CHRDL1, CHRNA1, CHST10, CHURC1, CIAO2B, CIRSR, CISD3, CIT, CITED1, CKAP4, CKS1B, CLCC1, CLDN11, CLDND1, CLIC5, CLIP1, CLIP3, CLK1, CLK4, CLSTN1, CLTA, CLTC, CLU, CNEP1R1, CNIH4, CNKSR1, CNNM3, CNOT12, CNOT6L, CNOT7, CNPY2, CNTNAP2, COA4, COG1, COG5, COL12A1, COL14A1, COL1A1, COL1A2, COL2A1, COL3A1, COL4A1, COL4A4, COL5A1, COL5A3, COL9A1, COMMD9, COPS2, COPS9, COX15, COX16, COX17, COX5B, COX6B1, COX6C, COX7A1, COX7A2, COX7B, COX7C, COXFA4, COXFA4L3, CPE, CPEB2, CPEB4, CPNE2, CPNE3, CPSF3, CPSF6, CRABP1, CRABP2, CRB3, CREB5, CREBZF, CREM, CRISPLD1, CRLS1, CROT, CRPPA, CRYZL1, CSDE1, CSNK1G3, CSNK2B, CSPP1, CSRP3, CSTF3, CSTPP1, CTBP2, CTDP1, CTH, CTSK, CTSS, CTSZ, CUEDC2, CUL1, CUL2, CUX2, CXADR, CXCL12, CXCL14, CXXC1, CXXC5, CYGB, CYP26B1, CYP2A13, CYP7B1, CYRIB, DAB1, DAB2, DAD1, DAG1, DARS1, DCAF13, DCAF5, DCAKD, DCBLD2, DCHS1, DCLRE1A, DCTN6, DCUN1D1, DCUN1D4, DCUN1D5, DDHD1, DDHD2, DDIT3, DDOST, DDR1, DDX1, DDX10, DDX17, DDX3X, DDX46, DDX5, DEK, DEPDC1B, DGCR6L, DHDH, DHX15, DHX16, DHX29, DHX36, DHX8, DHX9, DIABLO, DIMT1, DIO2, DIPK1B, DIPK2A, DIRAS3, DKK1, DKK2, DLD, DLG5, DLGAP5, DLX2, DLX4, DLX5, DNAJA1, DNAJB5, DNAJB6, DNAJC10, DNAJC2, DNLZ, DNM1L, DNM3, DOK6, DOLPP1, DONSON, DPT, DPY19L1, DPY19L3, DPY19L4, DPY30, DRAP1, DUSP11, DUSP5, DYNC1I2, DYNC1LI2, DYNC2H1, DYNLL2, DYNLT2B, DYRK2, E2F3, EBF1, EDRF1, EEF1A1, EEF1A2, EFCAB7, EFEMP1, EFHC1, EFNB1, EFNB2, EFR3A, EGFL6, EGFL7, EGFL8, EGFR, EGLN1, EGLN3, EGR1, EHD2, EHMT1, EI24, EIF1AX, EIF2AK2, EIF2S3, EIF3E, EIF3L, EIF4A2, EIF4E, EIF4G1, EIF5, EIF5B, ELAVL1, ELK1, ELL2, ELN, ELOB, ELP2, EMC7, EMG1, EML4, EMP1, ENAH, ENC1, ENPEP, ENPP1, ENSA, ENTPD1, EPCAM, EPHA3, EPHA4, EPS8, ERBB3, ERBIN, ERG, ERGIC2, ERI2, ESF1, ESRP1, ETF1, ETFBKMT, ETNK1, ETV1, ETV5, EVA1B, EWSR1, EXOC1, EXOC5, EXOSC1, EXT1, EZR, F2R, F3, FABP4, FABP5, FABP7, FAF2, FAM133B, FAM135A, FAM151B, FAM169A, FAM174A, FAM204A, FAM32A, FAM3C, FANCM, FAP, FARP1, FASTK, FAT4, FAXC, FBLN1, FBLN5, FBN1, FBN2, FBXL4, FBXO11, FBXO25, FBXO38, FBXW4, FCF1, FCHO2, FDPS, FEM1B, FERMT1, FGD1, FGF10, FGF13, FGFR2, FGFR3, FHIP2A, FHOD3, FIBIN, FIP1L1, FKBP14, FKBP1A, FKBP3, FKBP7, FKTN, FLAD1, FLI1, FLNB, FLRT2, FLRT3, FMNL3, FMOD, FMR1, FN1, FNBP1L, FNBP4, FNDC1, FNDC3A, FNDC3B, FNIP1, FOS, FOXC1, FOXC2, FOXJ3, FOXK2, FOXP4, FOXRED1, FPGT, FRAS1, FREM2, FRMD4B, FRMD6, FRS2, FRZB, FTH1, FUCA2, FUS, FXR1, FXYD1, FXYD3, FYTTD1, FZD1, FZD2, FZD4, FZD5, FZD7, FZD8, G3BP2, GABARAP, GABBR2, GABPA, GADD45B, GADD45GIP1, GAPDH, GAREM1, GAS7, GATAD2A, GATC, GCHFR, GDI1, GEMIN5, GEMIN6, GEMIN7, GFAP, GFM1, GFPT1, GGACT, GINS1, GJA1, GLG1, GLI2, GLI3, GLMP, GLRX5, GLS, GMFB, GMFG, GNA12, GNA14, GNAI1, GNAI2, GNAI3, GNAS, GNB2, GNG11, GNG2, GNL3, GNPNAT1, GOLGA4, GOLIM4, GOLPH3L, GOSR1, GPBP1, GPC6, GPI, GPM6A, GPR160, GPRASP2, GPRC5D, GPX8, GRB14, GRID1, GRIP1, GSE1, GSPT2, GSTM3, GSTO1, GTF2A2, GTF2H3, GTF2I, GUCY1B1, H1-0, H2AC16, H2AC18, H2AZ1, HACD2, HAPLN1, HAS3, HAT1, HAUS3, HBA1, HBB, HBM, HBS1L, HCFC2, HDAC5, HDDC2, HDGF, HDGFL3, HDHD2, HEATR5A, HELLS, HERC1, HERC4, HEY2, HFE, HIF1A, HILPDA, HINT1, HINT3, HIP1, HIPK2, HLA-A, HLA-DMB, HMBOX1, HMG20B, HMGA2, HMGB1, HMGCS1, HMGXB3, HNRNPA0, HNRNPA2B1, HNRNPA3, HNRNPH3, HNRNPK, HNRNPM, HNRNPR, HOOK1, HOOK3, HOPX, HPN, HPRT1, HPS3, HSBP1, HSD11B2, HSD17B2, HSD17B7, HSD3B1, HSDL2, HSF2, HSP90AA1, HSP90B1, HSPA13, HSPA1B, HSPA5, HSPA8, HSPA9, HSPE1, HSPG2, HSPH1, HVCN1, HYPK, IBA57, IBSP, ICAM1, ICOSLG, ID1, IDS, IFNAR1, IFT20, IFT25, IFT46, IFT57, IFT80, IGF1, IGF1R, IGF2, IGFBP3, IGFBP5, IGFBP6, IGFBP7, IGSF1, IKBKG, IL11RA, IL17RD, IL18, IMMP1L, IMPA1, INO80C, INPP5F, INSIG2, INTS2, INTS6L, INTS8, IP6K2, IPO7, IPO8, IQCK, IRAK1BP1, IREB2, IRF2BP2, IRF8, IRGQ, IRS1, IRS2, ISCA1, ISOC2, ITCH, ITFG1, ITGA2, ITGA6, ITGA8, ITGAE, ITGAV, ITGB3, ITM2A, ITPR1, ITPRID2, IVD, JADE1, JADE3, JAG1, JARID2, JDP2, JMJD1C, JUN, KANSL1L, KAT6B, KCNK1, KCNMA1, KCTD12, KCTD20, KDELR2, KDELR3, KDM1A, KDM5A, KHDC4, KHDRBS3, KIAA0408, KIAA0930, KIAA1217, KIAA2013, KIDINS220, KIF11, KIF26B, KIF3A, KIF5C, KLF12, KLF3, KLF4, KLF5, KLHDC3, KLHL5, KLHL9, KMT2C, KMT2E, KMT5B, KPNA2, KPNA4, KRAS, KREMEN1, KRR1, KRT13, KRT14, KRT8, KTN1, L2HGDH, LAMTOR1, LAMTOR4, LAMTOR5, LAPTM5, LARP1, LARP7, LDHB, LDLR, LEMD3, LFNG, LGALS1, LGALSL, LGI4, LGR4, LHFPL2, LHX6, LIFR, LIMS1, LIN54, LIN7C, LIX1L, LMF2, LMNA, LMNB1, LOX, LPAR6, LPL, LRATD1, LRBA, LRFN5, LRIG1, LRIG2, LRP1, LRP6, LRRC17, LRRC20, LRRC49, LRRC70, LRRCC1, LRRFIP2, LRRN3, LSM5, LSM6, LTN1, LUC7L, LUC7L2, LUC7L3, LUM, LUZP1, LXN, LY96, LYPD6, LYRM1, LYRM2, LYVE1, MAB21L4, MACROH2A1, MAD2L1, MAF, MAF1, MAGT1, MALSU1, MAN1A2, MAOB, MAP1B, MAP2, MAP2K2, MAP3K2, MAP3K3, MAP3K4, MAP4K3, MAP4K5, MAP7D1, MAPK14, MAPK1IP1L, MAPK3, MAPK4, MAPK6, MAPK7, MARCHF5, MARCHF7, MARF1, MARK3, MARS2, MAT2B, MATN2, MATR3, MAZ, MBD1, MBD2, MBIP, MBNL1, MBNL2, MBNL3, MCAM, MCAT, MCC, MCCC2, MCEE, MCM7, MCRIP2, MDK, ME1, ME3, MEA1, MED11, MED12, MED13, MED21, MED31, MED4, MEDAG, MEF2A, MEF2C, MEGF9, MET, METTL18, MEX3C, MFAP2, MFAP5, MFSD6, MGA, MGLL, MGP, MIB1, MID1IP1, MIER1, MINK1, MINPP1, MIOS, MIS12, MKLN1, MKNK2, MLF1, MLF2, MLLT10, MMADHC, MMP14, MMP2, MMP28, MMRN1, MN1, MOB1B, MON2, MPC2, MPDZ, MPV17L2, MPZL2, MRC1, MRPL1, MRPL13, MRPL17, MRPL20, MRPL22, MRPL24, MRPL30, MRPL33, MRPL40, MRPL43, MRPL45, MRPL52, MRPL53, MRPL55, MRPS12, MRPS14, MRPS18C, MRPS21, MRPS28, MRPS34, MRPS9, MRS2, MSH2, MSL1, MSMB, MSTO1, MSX1, MSX2, MT2A, MTF2, MTG1, MTHFS, MUL1, MUS81, MXD4, MYCBP2, MYDGF, MYL1, MYL11, MYL6B, MYL9, MYLK, MYNN, MYO1B, MYO5A, MYOF, MYOZ1, MYSM1, N4BP2, N4BP2L2, NAA15, NAA16, NAA20, NAA25, NAA38, NAA50, NAALADL2, NACA, NAGA, NAIP, NAP1L1, NARS1, NASP, NAT9, NBEA, NCALD, NCAM1, NCBP2, NCK1, NCKAP1, NCOA1, NCOA2, NCOA7, NDFIP2, NDRG2, NDUFA1, NDUFA5, NDUFAF2, NDUFAF5, NDUFB2, NDUFB4, NDUFB5, NDUFB7, NDUFB8, NDUFC1, NDUFS5, NEDD8, NEK2, NEK4, NELL2, NEU1, NEXN, NFAT5, NFATC2IP, NFATC3, NFE2L2, NFIB, NGB, NIPBL, NKTR, NLN, NME2, NMNAT2, NOC3L, NOP58, NOTCH2, NOTCH3, NOVA1, NPAS2, NPNT, NPTN, NR2F1, NR2F2, NR3C1, NRARP, NRBP1, NRIP1, NRP2, NRXN1, NRXN3, NSA2, NSD2, NSD3, NSMAF, NSRP1, NSUN5, NSUN6, NTAQ1, NTPCR, NTRK2, NUAK1, NUBP2, NUCKS1, NUCLEOLIN, NUDCD1, NUDT2, NUDT21, NUDT4, NUF2, NUFIP1, NUFIP2, NUMA1, NUP214, NUP37, NUP50, NUP54, NUP58, NUP62, NUP93, NVL, NXPH2, OCA2, OCIAD1, ODF2, ODF2L, OFD1, OGA, OGFOD3, OGT, OLFML2A, OLFML3, ORC4, ORC6, OSGEPL1, OSGIN2, OST4, OSTC, OTUD4, OTUD6B, OXR1, P4HA2, PABIR1, PABPN1, PACS1, PACSIN3, PAIP1, PAK3, PALMD, PAM16, PAN3, PAPOLA, PAQR7, PARD3B, PARP8, PATL1, PAXBP1, PBX3, PCBD1, PCBD2, PCBP2, PCDH9, PCIF1, PCM1, PCNP, PCOLCE2, PDAP1, PDCD10, PDCD4, PDCD6IP, PDE3A, PDE4B, PDE5A, PDGFD, PDGFRL, PDK3, PDLIM1, PDLIM4, PDLIM5, PDPK1, PDXDC1, PEA15, PEDS1, PENK, PEPD, PERP, PFDN2, PFDN5, PFDN6, PGAP1, PGLYRP2, PHC3, PHF14, PHF20, PHF5A, PHIP, PHKA2, PHLDA2, PHLDB2, PHTF1, PHTF2, PI15, PICALM, PIGP, PIK3C2A, PIK3CA, PIM2, PISD, PITHD1, PITPNB, PJA2, PKIG, PKM, PKP4, PLA2R1, PLAA, PLAAT3, PLCXD3, PLD2, PLEK2, PLEKHA1, PLEKHA2, PLEKHA5, PLEKHA8, PLEKHF2, PLEKHO2, PLOD2, PLPP1, PLS1, PLSCR1, PLXNB1, PNISR, PNN, PNPT1, PNRC2, POFUT1, POGLUT3, POLD3, POLE2, POLR1D, POLR2L, POMGNT1, POMP, PON2, POSTN, POT1, PPA1, PPARD, PPDPF, PPEF1, PPFIA1, PPFIA2, PPFIBP1, PPIB, PPIG, PPIP5K2, PPM1A, PPM1B, PPM1H, PPP1CC, PPP1R11, PPP1R12A, PPP1R18, PPP2CA, PPP2R1B, PPP2R2A, PPP2R2B, PPP2R5C, PPP2R5E, PPP3CA, PPP4R3B, PPP6R3, PPWD1, PRAF2, PRDX4, PREB, PREP, PREPL, PRIM2, PRKAA2, PRKACA, PRKACB, PRKAG2, PRKAR2B, PRKCA, PRKX, PRMT1, PROCR, PRODH, PROS1, PRPF39, PRR13, PRRC2A, PRRC2C, PRRX1, PRRX2, PRSS12, PRSS23, PRTFDC1, PSEN1, PSIP1, PSMA2, PSMB10, PSMC6, PSME3, PSME4, PSMG4, PSTK, PTAR1, PTBP1, PTBP2, PTBP3, PTCH1, PTEN, PTGES3, PTGFR, PTGS1, PTK2, PTMA, PTOV1, PTP4A1, PTPA, PTPN12, PTPN13, PTPN18, PTPN3, PTPN4, PTPRA, PTPRD, PTPRK, PTPRM, PTPRU, PTRH2, PTX3, PUM2, PUS10, PWWP3B, PXN, QKI, QPCT, R3HDM1, RAB10, RAB11A, RAB13, RAB14, RAB18, RAB1A, RAB23, RAB27B, RAB38, RAB8B, RAC1, RAD18, RAD21, RAD50, RAI14, RAMP2, RANBP2, RANBP6, RANBP9, RAP1B, RAP2C, RAPGEF6, RAPH1, RARRES2, RARS1, RARS2, RASA1, RASA2, RASL11B, RB1CC1, RBBP6, RBBP7, RBBP8, RBM12, RBM14, RBM15, RBM25, RBM26, RBM34, RBM39, RBM41, RBM47, RBM5, RBMS1, RBMS2, RBMX, RBPJ, RCAN1, RCAN2, RCHY1, RDH11, RDX, REC8, RECQL, REEP3, RERE, RET, RETREG1, REV3L, RFESD, RGCC, RGL1, RGL2, RGN, RGS3, RGS5, RHBDL1, RHBDL3, RHOB, RHOF, RHOJ, RICTOR, RIDA, RIGI, RINT1, RIOK3, RIT1, RLIG1, RMDN2, RMND5A, RNASEH2B, RNASEH2C, RND3, RNF13, RNF138, RNF14, RNF170, RNF220, RNF25, RNFT1, RNGTT, RNPC3, ROBO1, ROCK1, ROCK2, ROMO1, RPAP2, RPAP3, RPL10, RPL10A, RPL11, RPL13, RPL15, RPL17, RPL21, RPL22, RPL23, RPL23A, RPL24, RPL26, RPL26L1, RPL27, RPL27A, RPL28, RPL29, RPL30, RPL31, RPL32, RPL34, RPL35, RPL35A, RPL36A, RPL36AL, RPL37, RPL37A, RPL38, RPL39, RPL41, RPL7, RPL7A, RPL9, RPLP0, RPLP1, RPP21, RPS10, RPS12, RPS15, RPS15A, RPS16, RPS17, RPS18, RPS19, RPS19BP1, RPS2, RPS21, RPS23, RPS24, RPS25, RPS26, RPS27A, RPS27L, RPS28, RPS29, RPS3, RPS3A, RPS6KA3, RPS7, RPS8, RRAS2, RRM2B, RSBN1, RSL24D1, RSPO3, RSRC2, RTN3, RTN4IP1, RUNX1T1, RYK, S100A14, S100A16, S100A4, S100A6, S100B, S1PR1, SACM1L, SAFB, SALL4, SAMD4A, SAMD8, SAMTOR, SAR1A, SAT1, SATB1, SATB2, SBSN, SCAF11, SCARA5, SCARB1, SCFD1, SCIN, SCML2, SCN1A, SCN3A, SCOC, SCP2, SCPEP1, SCRG1, SCUBE3, SCYL2, SDAD1, SDC1, SDC3, SDHAF4, SDHB, SEC11A, SEC11C, SEC23A, SEC24A, SEC61B, SEC61G, SEC62, SEC63, SEH1L, SELENOK, SELENOP, SELENOT, SELENOW, SEMA4B, SEMA6D, SENP3, SENP6, SENP7, SEPTIN3, SERF1A, SERF2, SERINC1, SERINC3, SERINC5, SERPINB5, SERPINE2, SERPINF1, SERPINF2, SERPINI1, SERTAD1, SESN1, SF3A3, SF3B1, SF3B4, SF3B6, SFMBT1, SFR1, SFRP2, SFRP4, SGCD, SGCZ, SH2B3, SH3BGRL, SH3GLB1, SH3KBP1, SH3PXD2A, SHC1, SHISA2, SHTN1, SINHCAF, SIRT6, SIX5, SKA2, SKIC2, SKIC3, SKIL, SKP2, SLC12A9, SLC24A5, SLC25A27, SLC25A3, SLC25A37, SLC25A43, SLC25A46, SLC27A3, SLC27A4, SLC2A4RG, SLC33A2, SLC35B2, SLC35B3, SLC35F5, SLC38A1, SLC38A2, SLC39A1, SLC39A10, SLC39A11, SLC39A14, SLC39A6, SLC3A1, SLC44A1, SLC44A2, SLC45A2, SLC49A3, SLC52A1, SLC5A3, SLC6A1, SLC7A2, SLF1, SLK, SLMAP, SLN, SLPI, SLTM, SMAD1, SMAD5, SMARCA1, SMARCA2, SMARCA4, SMARCA5, SMARCAD1, SMC2, SMC3, SMC4, SMC5, SMC6, SMDT1, SMG1, SMG9, SMIM8, SMPD2, SMTNL2, SMURF2, SMYD3, SNAP23, SNCAIP, SNRK, SNRNP40, SNRPD3, SNRPE, SNRPF, SNRPG, SNUPN, SNW1, SNX10, SNX12, SNX14, SNX2, SNX4, SNX6, SOCS1, SOCS6, SOD1, SON, SOX11, SOX4, SP3, SP6, SPA17, SPAG5, SPAG9, SPARC, SPARCL1, SPART, SPAST, SPATS2L, SPC24, SPIN1, SPOCK2, SPOP, SPP1, SPRED1, SPTAN1, SPTLC1, SPTLC2, SQLE, SQSTM1, SREK1, SRI, SRP14, SRPK1, SRRM1, SRRM2, SRRT, SRSF1, SRSF10, SRSF11, SRSF6, SRSF7, SS18, SS18L2, SSB, SSBP2, SSBP4, SSC5D, SSH2, ST14, ST8SIA4, STAG1, STAG2, STARD3NL, STAT2, STAT5B, STC1, STIM1, STIMATE, STK25, STK26, STN1, STOML2, STON1, STON2, STRIP1, STRN3, STT3A, STX10, STX8, STXBP3, SUGP2, SULF1, SUMF1, SUMO1, SUMO2, SUN1, SUN2, SUPT20H, SUPT4H1, SVBP, SWSAP1, SYF2, SYN2, SYNCRIP, SYT14, SYTL2, TACC1, TAF13, TAGLN, TAGLN2, TANGO2, TAOK1, TARDBP, TARS1, TASOR, TAX1BP1, TAX1BP3, TBC1D1, TBC1D15, TBC1D19, TBC1D20, TBC1D22A, TBC1D22B, TBL1X, TBL3, TBP, TBX3, TCAF1, TCEA1, TCEAL9, TCERG1, TCF12, TCF25, TCF4, TCF7L2, TCIM, TEAD1, TEK, TENT2, TENT5A, TET2, TEX261, TEX9, TFAM, TFPI2, TFRC, TGFB1, TGFB1I1, TGFB2, TGFBR1, TGFBR2, TGIF1, THAP12, THBD, THBS1, THBS4, THOC1, THOC2, THOP1, THUMPD1, THY1, TIA1, TIAL1, TIAM1, TIMM10, TIMM8B, TIPRL, TLE5, TLK1, TM2D1, TM2D2, TM4SF5, TM6SF1, TMA7, TMBIM4, TMED5, TMED9, TMEFF2, TMEM100, TMEM106B, TMEM117, TMEM123, TMEM126A, TMEM129, TMEM131, TMEM132C, TMEM14A, TMEM158, TMEM161A, TMEM167A, TMEM17, TMEM170A, TMEM184C, TMEM216, TMEM248, TMEM256, TMEM258, TMEM26, TMEM33, TMEM35B, TMEM38B, TMEM40, TMEM45A, TMEM47, TMEM50A, TMEM59L, TMEM70, TMEM87B, TMEM8B, TMEM9, TMOD3, TMPO, TMSB10, TMSB15A, TMUB1, TMX4, TNFRSF1A, TNN, TNNC2, TNPO1, TNRC6A, TNRC6B, TNRC6C, TNS3, TOGARAM1, TOMM20, TOMM5, TOMM6, TOP2B, TOP6BL, TOPBP1, TOPORS, TOX3, TOX4, TP53I11, TP53I3, TPM1, TPM2, TPR, TPT1, TRA2A, TRA2B, TRAP1, TRAPPC5, TRDMT1, TRIAP1, TRIL, TRIM2, TRIM24, TRIM29, TRIM37, TRIO, TRIP12, TRIR, TRMT10C, TRMT11, TRPC1, TRPM7, TSC22D1, TSC22D2, TSHZ2, TSPAN12, TSPAN9, TSR3, TTC1, TTC14, TTC28, TTC3, TTC31, TTI1, TTI2, TUBB, TUBB4B, TUG1, TUSC2, TVP23B, TWF1, TXN, TXNDC12, TXNDC9, TXNL4A, TYMS, TYSND1, U2SURP, UACA, UBA2, UBA3, UBA52, UBA6, UBE2D2, UBE2D3, UBE2E2, UBE2E3, UBE2H, UBE2Q2, UBE2QL1, UBE2V2, UBE3A, UBE4A, UBR1, UBR3, UCHL1, UCHL5, UCK2, UFL1, UGCG, UHMK1, UNC119, UNC13D, UNC50, UPF3B, UQCC2, UQCC5, UQCR10, UQCRH, UQCRQ, URI1, URM1, USO1, USP1, USP24, USP33, USP47, USP48, USP53, USP8, UXT, VAC14, VAMP7, VAMP8, VBP1, VCAM1, VCAN, VCL, VDAC1, VEGFC, VEZT, VGLL3, VIM, VIRMA, VIT, VKORC1L1, VMA21, VMA22, VMP1, VPS26A, VPS29, VPS37B, VPS39, VPS4B, VPS54, VSIG4, VSNL1, WAC, WAPL, WASL, WBP1, WDR12, WDR26, WDR3, WDR43, WDR44, WDR45B, WDR91, WIF1, WIPI2, WLS, WNK2, WNT10B, WNT2B, WNT5A, WSB1, WTIP, WWP1, XPO1, XPO5, XPO6, XPOT, XRCC4, XRN1, XTBD1, YBX3, YES1, YIPF1, YIPF2, YIPF5, YME1L1, YPEL5, YTHDC2, YTHDF3, ZBED5, ZBTB11, ZBTB41, ZBTB44, ZC3H11A, ZC3H13, ZC3H14, ZC4H2, ZCCHC10, ZCCHC17, ZCCHC8, ZCCHC9, ZDHHC14, ZDHHC20, ZFAND2B, ZFHX4, ZFP2, ZFP30, ZFP36, ZFP36L2, ZFP42, ZFX, ZFYVE16, ZHX1, ZKSCAN1, ZMAT3, ZMIZ1, ZMYM2, ZMYND11, ZNF133, ZNF146, ZNF148, ZNF219, ZNF227, ZNF277, ZNF280C, ZNF280D, ZNF292, ZNF300, ZNF32, ZNF567, ZNF568, ZNF592, ZNF618, ZNF638, ZNF639, ZNF644, ZNF664, ZNF704, ZNF711, ZNF782, ZRANB2, ZSCAN12, ZSCAN21

Column: 12864_2017_3546_MOESM4_ESM.xlsx-diff_genes_array-Unnamed_21
Genes (1120): ABCA1, ABCC1, ABI1, ABLIM1, ACADM, ACADSB, ACAP2, ACO1, ACOT13, ACOT4, ACOX2, ACP5, ACSF2, ACSL3, ACSL4, ACSL5, ACTA1, ACTA2, ACTB, ACTC1, ACTL6A, ACTR2, ACTR3, ADAM10, ADAMTS3, ADAMTS7, ADD3, ADM, ADNP, ADSL, AFF3, AFF4, AFTPH, AGA, AGGF1, AGPAT1, AGPAT5, AHCY, AIF1, AK5, AKAP11, AKAP13, AKAP8L, AKAP9, AKTIP, ALCAM, ALG10, ALG13, AMACR, ANAPC1, ANAPC13, ANAPC16, ANK3, ANKHD1, ANKRD10, ANXA1, ANXA4, AP1M1, AP2M1, AP3D1, AP3M1, APH1A, APOA1, APPBP2, APPL1, AQP1, AQP4, ARAF, ARAP2, ARAP3, ARFIP1, ARGLU1, ARHGAP1, ARHGAP31, ARHGDIB, ARHGEF3, ARID1B, ARID2, ARID3A, ARID4A, ARID4B, ARIH2, ARMC1, ARPC1B, ARPC2, ARPC3, ARRB2, ARVCF, ASAP3, ASB6, ASIP, ASPN, ASXL1, ATAD1, ATAT1, ATM, ATP2A2, ATP2B4, ATP5F1E, ATP5IF1, ATP5MG, ATP5PD, ATP6V0A2, ATP6V1A, ATP6V1D, ATP8B1, ATXN2, ATXN7, AUH, B2M, B3GALNT1, B3GNT5, BAG1, BAZ1B, BCKDK, BCL11A, BCLAF1, BECN1, BEX1, BEX3, BGN, BIRC2, BLNK, BLOC1S3, BLTP3B, BMPR1A, BMPR2, BNIP3L, BOC, BOLA1, BPTF, BRD2, BRD4, BTAF1, BTBD7, BTBD9, BZW1, C1QC, C1QTNF2, C1QTNF3, C1QTNF6, C1S, C3, CA2, CA3, CABLES2, CACNA1D, CACNB3, CADPS2, CALD1, CALU, CANX, CAPN2, CAPN7, CAPRIN2, CASD1, CASP3, CASP8AP2, CATSPER2, CAV2, CCDC136, CCDC82, CCDC88A, CCL2, CCN1, CCN2, CCNA2, CCNC, CCND3, CCNE1, CCNG1, CCNL1, CCPG1, CD109, CD151, CD164, CD47, CD53, CD81, CDCA7, CDH1, CDHR4, CDK4, CDK6, CDK7, CDK8, CENPC, CENPF, CEP295, CEP70, CEP85, CETN3, CHD1, CHORDC1, CHRDL1, CHRNA1, CHST10, CIRSR, CIT, CITED1, CKAP4, CLCC1, CLDN11, CLDND1, CLIP1, CLK4, CLSTN1, CLTA, CLTC, CLU, CNKSR1, CNNM3, CNOT12, CNPY2, COG1, COL12A1, COL14A1, COL1A2, COL3A1, COL4A4, COL5A3, COL9A1, COPS2, COX17, COX5B, COX6A1, COX6B1, COX6C, COX7A1, COX7A2, COX7C, COXFA4, CPE, CPEB2, CPEB4, CPNE3, CPSF6, CRABP1, CRABP2, CRB3, CRISPLD1, CRLS1, CROT, CRYZL1, CSNK1G3, CSNK2B, CSPP1, CSRP3, CTDP1, CTH, CTSK, CTSZ, CUL2, CXCL12, CXCL14, CXXC1, DAB1, DAB2, DAD1, DCAF13, DCLRE1A, DDHD1, DDHD2, DDIT3, DDOST, DDR1, DDX3X, DDX46, DEK, DHX15, DHX16, DHX29, DHX36, DHX8, DIABLO, DIRAS3, DKK1, DLD, DLGAP5, DNAJA1, DNAJB5, DNAJC10, DNM1L, DONSON, DPY19L1, DPY19L3, DPY19L4, DPY30, DUSP5, DYNC1I2, DYNC1LI2, E2F3, EFCAB7, EFEMP1, EFHC1, EFNB2, EGFL6, EGFR, EGLN1, EGR1, EHD2, EI24, EIF1AX, EIF2AK2, EIF3E, EIF3L, EIF4A2, EIF4E, EIF4G1, EIF5B, ELAVL1, ELK1, ELP2, EMG1, ENPEP, ENPP1, ENSA, ENTPD1, EPCAM, EPS8, ERBB3, ERG, ERGIC2, ESF1, ETV5, EWSR1, EXOC1, EZR, F2R, F3, FABP4, FABP5, FABP7, FAF2, FAM133B, FAM151B, FAM32A, FANCM, FAP, FARP1, FASTK, FBN1, FBXL4, FBXO38, FBXW4, FDPS, FEM1B, FERMT1, FGD1, FGF10, FGFR2, FKBP14, FKBP3, FKBP7, FLAD1, FLRT3, FMNL3, FMOD, FMR1, FN1, FNBP1L, FNDC1, FNDC3B, FOS, FOXP4, FOXRED1, FPGT, FRAS1, FRMD4B, FRMD6, FRZB, FTH1, FUCA2, FXYD3, FZD2, FZD4, G3BP2, GABBR2, GADD45B, GAPDH, GATAD2A, GCHFR, GEMIN5, GFAP, GFPT1, GJA1, GLS, GNAI1, GNAI3, GNAS, GNL3, GNPNAT1, GOLGA4, GOLIM4, GPI, GPRASP2, GRIP1, GSE1, GSTO1, GTF2H3, GUCY1B1, H2AZ1, HACD2, HAPLN1, HAS3, HBB, HCFC2, HEATR5A, HELLS, HERC1, HEY2, HILPDA, HIP1, HMBOX1, HMGB1, HMGCS1, HNRNPK, HNRNPM, HOOK1, HOPX, HPRT1, HPS3, HSBP1, HSD11B2, HSD17B2, HSD3B1, HSDL2, HSF2, HSP90AA1, HSP90B1, HSPA5, HSPA8, HSPA9, HSPE1, HSPH1, HVCN1, IBA57, IBSP, ICAM1, ICOSLG, IDS, IGF1, IGF1R, IGF2, IGFBP3, IGFBP5, IGFBP6, IGFBP7, IGSF1, IKBKG, IL17RD, IL18, IMMP1L, IMPA1, INPP5F, INTS6L, INTS8, IP6K2, IPO7, IPO8, IREB2, IRF8, IRGQ, IRS1, ITFG1, ITGA2, ITGA8, ITGAE, ITGAV, ITGB3, ITM2A, IVD, JADE1, JAG1, JARID2, JMJD1C, KAT6B, KCTD20, KDELR3, KDM1A, KDM5A, KHDRBS3, KIDINS220, KIF11, KIF26B, KIF3A, KIF5C, KLF3, KLHDC3, KMT2C, KMT2E, KPNA2, KRR1, KRT8, KTN1, L2HGDH, LDHB, LDLR, LEMD3, LGALS1, LGI4, LHFPL2, LHX6, LIFR, LIMS1, LIN54, LMF2, LMNA, LMNB1, LOX, LPL, LRFN5, LRIG1, LRP1, LRP6, LRRFIP2, LUM, LY96, LYVE1, MACROH2A1, MAGT1, MAN1A2, MAOB, MAP1B, MAP2, MAP2K2, MAP3K3, MAP7D1, MAPK14, MAPK3, MAPK4, MAPK6, MAT2B, MATN2, MATR3, MBD1, MBIP, MBNL1, MBNL3, MCAM, MCEE, MDK, ME1, ME3, MEA1, MED11, MED12, MED21, MEF2A, MEF2C, MEGF9, MFAP5, MFSD6, MGLL, MGP, MIB1, MINPP1, MIOS, MMP14, MMP2, MMRN1, MPC2, MPDZ, MPZL2, MRC1, MRPL13, MRPL17, MRPL24, MRPL40, MRPL52, MRPL55, MRPS14, MRPS28, MRPS34, MRPS9, MRS2, MSL1, MSMB, MSTO1, MSX1, MTF2, MUL1, MUS81, MYCBP2, MYL1, MYL11, MYL9, MYLK, MYNN, MYO1B, MYOF, MYOZ1, MYSM1, N4BP2, NAA15, NAA25, NAA50, NACA, NAMPT, NAP1L1, NASP, NAT9, NBN, NCALD, NCK1, NCKAP1, NCOA1, NCOA2, NCOA7, NDUFB2, NDUFC1, NDUFS5, NEK2, NEK4, NEU1, NFATC2IP, NFE2L2, NGB, NIPBL, NKTR, NME2, NOC3L, NOP58, NPAS2, NPTN, NR2F2, NRBP1, NRXN1, NSMAF, NSUN6, NUAK1, NUBP2, NUDCD1, NUDT2, NUFIP1, NUP50, NUP54, NUP62, NUP93, OCA2, ODF2, OFD1, OGT, OLFML2A, OLFML3, OSBPL8, OSGEPL1, OSGIN2, P4HA2, PABPN1, PAIP1, PALMD, PARP8, PATL1, PAXBP1, PBX3, PCBD1, PCBP2, PCIF1, PCM1, PCOLCE2, PDCD10, PDCD4, PDCD6IP, PDE3A, PDE4B, PDK3, PDLIM1, PDLIM4, PDLIM5, PDPK1, PEDS1, PENK, PFDN6, PGLYRP2, PHF14, PHF20, PHIP, PHKA2, PHLDA2, PHLDB2, PHTF1, PHTF2, PICALM, PIGP, PISD, PITPNB, PKIG, PKM, PKP4, PLAA, PLAAT3, PLEK2, PLEKHA5, PLEKHO2, PLOD2, PLSCR1, PLXNB1, PNISR, PNN, PNPT1, PNRC2, POFUT1, POGLUT3, POSTN, POT1, PPARD, PPEF1, PPFIBP1, PPIP5K2, PPP1R11, PPP1R12A, PPP1R18, PPP2CA, PPP2R2A, PPP3CA, PPP6R3, PRAF2, PRDX4, PREB, PREP, PRIM2, PRKAA2, PRKACA, PRKCA, PRMT1, PROCR, PRPF39, PRRC2C, PRSS12, PSEN1, PSIP1, PSMA2, PSMB10, PSMC6, PTBP1, PTBP3, PTCH1, PTGFR, PTGS1, PTK2, PTMA, PTP4A1, PTPA, PTPN13, PTPN18, PTPRA, PTPRK, PTPRU, PTX3, PUM2, PUS10, QKI, QPCT, R3HDM1, RAB10, RAB11A, RAB13, RAD18, RAD50, RAI14, RAMP2, RANBP2, RAPGEF6, RARRES2, RARS1, RASA1, RASA2, RBBP6, RBM15, RBM25, RBM26, RBM34, RBM39, RBM41, RBM5, RBMX, RBPJ, RCAN1, RCHY1, RDH11, RDX, RECQL, RET, REV3L, RGCC, RGL2, RGS5, RHBDL1, RHBDL3, RHOB, RHOF, RHOJ, RIGI, RINT1, RIT1, RMND5A, RNASEH2B, RND3, RNF13, RNF14, ROCK1, ROMO1, RPL10, RPL10A, RPL11, RPL13, RPL13A, RPL17, RPL22, RPL23, RPL26, RPL26L1, RPL27, RPL29, RPL30, RPL35, RPL37, RPL7, RPLP1, RPP21, RPS10, RPS12, RPS15, RPS17, RPS20, RPS21, RPS24, RPS26, RPS28, RPS3, RPS3A, RPS6KA3, RRM2B, RSRC2, RTN3, RYK, S100A14, S100A16, S100A6, SALL4, SAMD4A, SAMD8, SAR1A, SAT1, SATB1, SATB2, SCAF11, SCARA5, SCARB1, SCFD1, SCIN, SCML2, SCP2, SCPEP1, SCYL2, SDAD1, SDC1, SEC23A, SEC61B, SEC62, SEC63, SELENOK, SELENOP, SELENOT, SELENOW, SENP6, SERF2, SERINC1, SERINC3, SERPINB5, SERPINE2, SERPINF1, SERPINF2, SF3A3, SF3B1, SF3B4, SFRP2, SFRP4, SGCD, SH2B3, SH3GLB1, SH3KBP1, SHC1, SIRT6, SKIC2, SKIC3, SKP2, SLC25A27, SLC25A3, SLC25A43, SLC25A46, SLC27A3, SLC33A2, SLC35B2, SLC35B3, SLC39A1, SLC39A14, SLC45A2, SLC49A3, SLC52A2, SLF1, SLK, SLMAP, SLN, SLPI, SLTM, SMAD1, SMARCA1, SMARCA2, SMARCA5, SMARCAD1, SMC2, SMC3, SMC4, SMC6, SMURF2, SMYD3, SNAP23, SNRK, SNRPD3, SNRPE, SNRPF, SNUPN, SNX14, SNX2, SNX6, SOCS1, SOCS6, SOD1, SON, SPAG5, SPARCL1, SPATS2L, SPP1, SPRED1, SPTLC2, SQLE, SRI, SRRM1, SRRM2, SRSF1, SRSF10, SRSF11, SRSF6, SS18, SSB, SSBP2, ST8SIA4, STAG1, STAG2, STAT2, STC1, STIM1, STIMATE, STK26, STN1, STON1, STT3A, STXBP3, SUMF1, SUMO1, SUN1, SYF2, SYTL2, TAF7, TAGLN, TANGO2, TBC1D15, TBC1D19, TBC1D20, TBP, TBX3, TCEA1, TCF25, TCF7L2, TEK, TENT2, TEX9, TFAM, TFRC, TGFB1, TGFB2, TGIF1, THBD, THBS1, THOC1, THOC2, THOP1, THUMPD1, THY1, TLK1, TM2D2, TMED5, TMEM126A, TMEM129, TMEM131, TMEM132C, TMEM14A, TMEM17, TMEM26, TMEM38B, TMEM50A, TMEM59L, TMEM70, TMOD3, TMSB10, TMUB1, TMX4, TNFRSF1A, TNN, TNNC2, TOGARAM1, TOMM20, TOP2B, TOPBP1, TOPORS, TPM1, TPM2, TPR, TPT1, TRA2A, TRA2B, TRAP1, TRDMT1, TRIM2, TRIM29, TRIM63, TRIP12, TRMT11, TRPC1, TRPM7, TSC22D2, TSHZ2, TSPAN12, TSPAN9, TTC14, TTC28, TTC3, TTC31, TTI1, TTI2, TUBB2A, TVP23B, TXN, TXNL4A, TYMS, TYSND1, U2SURP, UBA3, UBA52, UBA6, UBE2D2, UBE2Q2, UBE2V2, UBE3A, UBE4A, UBR1, UBR3, UCHL1, UCHL5, UQCR10, URM1, USP1, USP24, USP47, USP48, USP53, USP7, USP8, VAMP7, VBP1, VCAM1, VCAN, VCL, VDAC1, VEZT, VGLL3, VIT, VKORC1L1, VPS37B, VPS39, WDR26, WDR3, WDR43, WDR45B, WIPI2, WLS, WNT10B, WNT2B, WSB1, WWP1, XPO1, XPO6, XTBD1, YIPF5, ZBTB11, ZC3H11A, ZC3H13, ZC3H14, ZC4H2, ZCCHC9, ZDHHC14, ZDHHC20, ZFAND2B, ZFP2, ZFP30, ZFP42, ZFX, ZMIZ1, ZNF133, ZNF227, ZNF280C, ZNF280D, ZNF292, ZNF300, ZNF618, ZNF628, ZNF639, ZNF711
